Paper: PMC6146521
Source: Rummagene, which extracts columns of genes from supplementary tables. Genes are given as human symbols even where the study used another organism, and not in the table's order.

Column: 12863_2018_Article_673.nxml--gene_symbol
Caption: were up/down regulated in metastases. For CRP and FGG expression increased over 50-fold (Table **2**)  Genes with the most significant differences in expression between primary tumours and metastasesCRPFGGGCITIH2FGBAPOHITIH1ORM1FGL1TFF12NKX2–3MFAP5EPYCHOXD10FHL5PLIN1SLC7A10
Genes (17): APOH, CRP, EPYC, F12, FGB, FGG, FGL1, FHL5, GC, HOXD10, ITIH1, ITIH2, MFAP5, ORM1, PLIN1, SLC7A10, TF

Column: 12863_2018_673_MOESM2_ESM.xlsx-dup_loci_samples-N_frozen-Gene_refGene
Caption: metastatic tumour and between 1 and 6 samples of primary tumour. Between 54 and 30**2**  Table S2. Filtered variants detected in three or more patients. Chromosome, start, end - genome coordinates of variant; Ref/Alt - reference/alternative variant sequence. GT - genotype detected in a given sample (0 - reference, 1-alternative). DP - number of high quality reads at a given position in a given patient. Func.refGene - location of variant relative to gene. Gene - symbol of a gene the given variant maps to, or names of genes the given variants maps in between. GeneDetail.refGene - refSeq gene ID or distance to nearest gene given in the “Gene” column. ExAC_XXX - frequency of the alternative variant in XXX population according to ExAC database. 1000g_all/eur - variant frequency in the 1000 Genomes Project database (total/European). esp6500siv2_all - variant frequency according to National Heart, Lung, and Blood Institute GO Exome Sequencing Project. SIFT/Polyphen2/LRT/FATHMM/RadialSVM “_pred” - prediction of variant impact on protein structure: B-benign, N-neutral, T-tolerated, D-deleterious. ICGC_Id - variant ID in ICGC database (known cancer-related variants). Heterozygous variants are marked orange, homozygous are marked red. (XLSX 34 kb)
Genes (33): ABTB2, ACAN, BBS9, C1QL3, CINP, COL1A1, CSNK2A1, CTC1, CYB561D1, DENND4B, EMC8, FCGBP, FOXA1, GATAD2A, GLI2, HSPA2, IRGQ, KRT35, MAFA, MAPK8IP3, MUC12, NBEAL1, NHLH2, NKX2-6, PCDHGA10, PLXNB1, SAMD10, SLC6A1, SPTLC2, TMEM132B, TPI1, ZFP41, ZNF263

Column: 12863_2018_673_MOESM3_ESM.xlsx-dup_loci_homo_samples-N_frozen-Gene_refGene
Caption: metastatic tumour and between 1 and 6 samples of primary tumour. Between 54 and **3**  Table S3. Homozygous, exonic and nonsynonymous filtered variants that were detected in more than one patient. Column description is the same as in Additional file 2: Table S2. (XLSX 11 kb)
Genes (5): JAML, NFATC4, NKX2-6, POU3F2, TPI1

Column: 12863_2018_673_MOESM5_ESM.xlsx-genesOfInteres_nonsyn-N-Gene_Symbol; 12863_2018_673_MOESM5_ESM.xlsx-genesOfInteres_nonsyn-N-duplicatedVars
Caption: in genes already implicated in CRC development were detected among filtered variants (Additional file **5**)  Table S5. Filtered variants detected in genes implicated in CRC development according to COSMIC database. Four consecutive panels describe zygosity (“GT.sample_name”), impact on protein structure and function (“ExonicFunc.sample_name”), sequencing depth (“DP.sample_name”) and genomic position (“POS.sample_name”). Each field may contain more than one entry if multiple variants were detected in one gene. Red/orange fields denotes homozygous/heterozygous variants. If one of multiple variants was homozygous given field was marked red. Primary/metastatic samples were marked yellow/red, respectively. (XLSX 27 kb)
Genes (30): AKT1, APC, AXIN1, AXIN2, B2M, BCL9L, BRAF, CTNNB1, CUX1, EP300, GRIN2A, KRAS, MDM2, MSH2, MUTYH, POLE, PTPRK, PTPRT, QKI, RSPO2, SALL4, SMAD2, SMAD3, SMAD4, SRC, TCF7L2, TGFBR2, TP53, UBR5, VTI1A
